Paper: PMC5065701
Gene lists read by software from the paper's tables and supplementary files (Rummagene). Names were converted to human gene symbols, whatever the organism studied; row order is not kept.

Column: 13567_2016_Article_371.nxml--Gene
Caption: was used to determine gene expression. Gene expression in the cecum was determined for AH22**1**  List of primers used in this studyAH221AVDCSF3ES1ExFABPIgGIL22IL4IIL8INFγiNOSIRG1LYG2MMP7MRP126PTGDSSAASCYA4SERPINB10TGM4TRAP6
Genes (11): ACOD1, CCL4, CSF3, CXCL8, GATD3, IL22, LYG2, MMP7, PTGDS, SERPINB10, TGM4
